Paper: PMC7767746
Gene lists read by software from the paper's tables and supplementary files (Rummagene). Names were converted to human gene symbols, whatever the organism studied; row order is not kept.

Column: mmc1.docx-9-Protein_ID
Caption: Multimedia component 1
Genes (11): NDUFA13, UQCR10, NDUFAF2, COX7A2L, CPT1A, NDUFV1, DHODH, UQCRQ, TXN2, PARK7, MT-ND2

Column: mmc1.docx-9-Protein_ID_1
Caption: Multimedia component 1
Genes (21): NDUFA8, SNCA, NDUFB3, TXN2, MT-ND2, CASP8, NDUFS6, PARK7, ATP5PF, NDUFB5, NDUFV2, COX7A2L, VDAC2, GPD2, DMAC2L, NDUFS8, SDHB, NDUFA9, MT-CO1, MT-ND1, VDAC1
